Source: Rummagene, which extracts columns of genes from supplementary tables. Genes are given as human symbols even where the study used another organism, and not in the table's order.

Genes (6): GCKR NMU AHSG ORAI1 GNAS CALCR
Column: nutrients-13-02488.nxml--SNPs_Associated_with_Phenotype_Gene_rs_Nucleotide_Change_Amino_Acid_Change

Paper: PMC8398213
